Paper: PMC12845138
Gene lists read by software from the paper's tables and supplementary files (Rummagene). Names were converted to human gene symbols, whatever the organism studied; row order is not kept.

Column: pharmaceuticals-19-00131.nxml-Table_1-Gene_Symbol
Genes (28): ADIPOQ, APOE, APP, BMP2, CDC42, CXCL12, CXCL8, ESR1, FGFR1, FLT1, HMGB1, IGF1, IGF1R, IGF2, IGFBP3, IL6, MAPT, MMP2, MMP3, MYC, NFE2L2, PECAM1, PTEN, SIRT1, STK11, TLR4, TNF, TNFSF11
